Source: Rummagene, which extracts columns of genes from supplementary tables. Genes are given as human symbols even where the study used another organism, and not in the table's order.

Genes (6): CD274, CTLA4, DLL3, TNFRSF18, TNFRSF4, TNFRSF9
Column: 40425_2019_Article_690.nxml--Drug_target
Caption: cell lung cancer (NSCLC) and other solid tumors in the latest years [8] (Table **1**)  Summary of immune-modulating drugs and their targetsCTLA-4PD-1PD-L1CD137GITRCD134DLL3

Paper: PMC6683488
